Paper: PMC7694406
Source: Rummagene, which extracts columns of genes from supplementary tables. Genes are given as human symbols even where the study used another organism, and not in the table's order.

Column: cancers-12-03275.nxml--Receptor
Caption: compared to normal tissue which might be useful for diagnostics and specific anti-cancer approaches (**Table 1**)  Comparison of cannabinoid receptors’ genetic expression in normal vs. tumour tissue according to the UALCAN database [16] analysis of TCGA dataCNR1CNR2GPR18GPR55GPR119TRPV1TRPV2
Genes (7): CNR1, CNR2, GPR119, GPR18, GPR55, TRPV1, TRPV2
